Gene lists read by software from the paper's tables and supplementary files (Rummagene). Names were converted to human gene symbols, whatever the organism studied; row order is not kept.

Genes (10): ATF4, DGAT1, DGAT2, ILF3, MMP9, SREBF1, SREBF2, TIMP1, TIMP2, XBP1
Column: ijms-25-09074.nxml-Table_1-Gene

Paper: PMC11354429
